Paper: PMC12860972
Source: Rummagene, which extracts columns of genes from supplementary tables. Genes are given as human symbols even where the study used another organism, and not in the table's order.

Column: v1.xml-Table_2-Group
Genes (6): BAG6, C6orf47, CLIC1, GPANK1, MSH5, PRB3
